Paper: PMC9795622
Gene lists read by software from the paper's tables and supplementary files (Rummagene). Names were converted to human gene symbols, whatever the organism studied; row order is not kept.

Column: 12915_2022_1499_MOESM1_ESM.docx-1-gene
Caption: (Shanghai, China). Concentrated viruses with 8 μg/mL polybrene were used to infect 5 × **1**  Additional file 1: Table S1-S3. Table S1. siRNA and shRNA sequences. Table S2. The primers used in qChIP Assays. Table S3. Real-time quantitative primers used in this study
Genes (13): GRAMD4, NSUN2, PCDH9, LOXL4, NOLC1, DACH1, DLG5, CDH5, PRDM5, GAPDH, IGFBP4, CDH10, CASP7

Column: 12915_2022_1499_MOESM1_ESM.docx-2-gene
Genes (16): CDH5, SMYD3, LOXL4, CASP7, MTA1, MTA2, CDH10, GAPDH, IGFBP4, DLG5, PCDH9, NOLC1, DACH1, PRDM5, NSUN2, GRAMD4
